Source: Rummagene, which extracts columns of genes from supplementary tables. Genes are given as human symbols even where the study used another organism, and not in the table's order.

Genes (9): MLH1 MLH3 MSH2 MSH6 NEIL1 NEIL2 NTHL1 OGG1 PMS2
Column: cells-09-01980.nxml--Gene
Caption: Primer Blast software (https://www.ncbi.nlm.nih.gov/tools/primer-blast/index.cgi) and the Roche Universal Probe Library Assay Design software https://lifescience.roche.com/en_us/brands/universal-probe-library.html#assay-design-center (**Table 1**)  Sequences of the primers used in the study. IL: interleukin18srRNANEIL1NEIL2NTH1OGG1IL-8/KCIL-8MLH1MLH3MSH2MSH6PMS2Ku70

Paper: PMC7565382
